Paper: PMC4640714
Source: Rummagene, which extracts columns of genes from supplementary tables. Genes are given as human symbols even where the study used another organism, and not in the table's order.

Column: pone.0141527.s003.xlsx-Table_K-Unnamed_2
Caption: and 1487 human proteins consistently identified in all samples (Table 1 and A in **S1 File**)  Tables A—N.(XLSX)  Click here for additional data file
Genes (1376): RAB13, CDC123, COMMD9, PPP4C, ESYT2, CPNE1, EIF3J, SWAP70, HLA-A, CCS, PRKACA, NCEH1, SPCS2, MPDU1, ZMPSTE24, CPSF3, DUSP3, COASY, CAND1, HNRNPA0, HMGB2, PNPO, TTC1, ILF2, HYOU1, FKBP8, COPB2, ARPC3, NHLRC2, TUBA1B, SCAMP3, HLA-B, USO1, NEK7, NOP2, CKAP4, OXCT1, USP7, TLN1, WDR77, PEBP1, UBXN1, CBR1, NSDHL, EDC4, ANKRD13D, HNRNPA2B1, PSMC1, ARFGEF1, CAP2, TUBA4A, ACADM, HSPB1, EIF3L, MTDH, IDH3B, ANXA6, MAGED2, ABCD1, UQCRC1, EIF4G1, AP2A2, UQCRC2, NTMT1, LRRC47, GNAI3, POLR2E, ETHE1, HMGB3, PLA2G4A, MMS19, LUC7L3, DBN1, PDIA3, OGDH, DHX9, IL18, LPCAT1, NIBAN2, TRIP13, CRK, PTPN11, RPS6, SLC16A3, ANKZF1, EPHX1, DNAJB1, GPD2, MRPL55, SH3GLB1, SLC25A24, PGRMC2, SCYL1, CSRP2, ACTG1, FDFT1, VCP, PDCD10, ANXA1, BANF1, MSH2, SHMT1, RPS14, THUMPD3, ADH5, PEF1, GANAB, IDH3A, PDS5A, CNP, FDXR, ALDH9A1, PRPSAP2, DDX21, NDUFA8, BAG5, PTGES3, PSAT1, RER1, ZC3HAV1, DIS3, SKIC3, SPAG9, PRPF19, PPP6R3, SUMF2, ACBD3, IARS1, G3BP2, GEMIN5, HNRNPAB, G3BP1, RNF213, DDX5, POFUT1, LGALS1, DBNL, SF3B2, ATP5F1A, PRKAG1, INF2, SMN1, TOP2A, CCT6A, HSPA5, DYNLT3, CYFIP1, PRDX5, PHB1, TOLLIP, CRKL, HSPA4L, SEC23A, CALR, PPIF, NUCLEOLIN, ERC1, RPS6KA3, RRM2, DPYSL2, HNRNPH2, PAICS, DLAT, BAX, PTBP1, BZW2, BRIX1, POLE3, CLASP1, GNB1, WASHC4, DNAJA3, PAFAH1B2, UBR4, COPB1, PAFAH1B1, SLC25A13, PTGR1, LASP1, RPL10A, PURA, RPS28, PSMA1, RPL23, PPFIA1, ITPR1, PARVA, EEF1G, U2AF2, TOMM40, DPH2, OAT, DIAPH3, GET4, SPTAN1, SOD1, AKR1C3, HIBCH, TUBB6, SNRPC, AGPS, BCCIP, PNPT1, PUF60, DNPH1, SAR1A, RPS11, TUBB, RPS27, NPLOC4, SF3A3, PPID, ALDH18A1, PGLS, ATP5PO, CYB5B, NANS, POR, SH3GL1, HAT1, UBAP2L, GSK3B, KLHDC4, ACTN1, TKT, COPZ1, PA2G4, ITGB1, AARS1, SND1, PLOD1, CCT7, LUC7L2, FAM50A, STUB1, MFF, IQGAP1, HNRNPH1, PHPT1, NCLN, SYNJ2BP, MCM7, SEC31A, GOPC, ACAA1, LARP4B, LARP4, TRIO, SET, DTNA, ANKFY1, CALD1, CDKN2A, PALS1, TCP1, APEX1, SYNCRIP, RPL9, LSM14A, ALDH7A1, HNRNPDL, MOGS, GALK1, CDK5RAP3, NDUFS3, HSD17B4, RAB5C, RPL5, IFT27, BCAP31, TXNDC17, FILIP1, PFDN2, NAT10, PRXL2A, UGDH, RFC3, PPM1G, RAN, RHOG, LSM14B, VCL, LSM12, CPS1, LMAN2, RO60, CLINT1, ANXA5, PDIA4, EIF3E, CIAO1, AKR1A1, UBA1, RUVBL2, MSH6, SNX1, BST2, TAOK1, NFKB1, GET3, GLRX5, EFTUD2, DDX39A, ASNS, RPS18, KIF14, AHSA1, ARPC2, SERPINB6, S100A4, ELAVL1, COPG1, IDH2, NUDC, YWHAG, NOP58, PRPS2, PSME1, PHGDH, HACD3, HPCAL1, FLOT1, DNAAF5, SERPINB5, DHX15, RPS8, SRM, PPP1R7, MTHFD1, SMC3, FXR1, ATAD1, DECR1, MCTS1, P4HA1, PSMC6, XPNPEP1, RNPS1, ATP6V1C1, TSLIG3A, IDH1, ACP1, VASP, USP24, PRDX4, NACA, GAPDH, PIGS, BLVRA, TNPO2, COPS3, WNK1, DHCR7, AP3S1, ARIH2, EIF3F, SMS, IDI1, PRDX2, PSMD13, GAPVD1, HDAC2, RAB9A, SLC27A2, TRAM1, APRT, MAPK1, DCPS, DLX1, SAE1, GBF1, XRCC5, PPP2R5D, LRRC59, VTA1, RPL24, ASPH, VAT1, EBNA1BP2, PDE3A, PSMD3, OAS3, PHB2, SNRPD3, TNS3, TMED9, PGK1, NSF, SSB, DEGS1, MGMT, MCM4, ARHGEF2, CPNE3, MRI1, YWHAZ, CKAP5, TMED5, SRSF9, CHORDC1, OSBPL3, PSMC4, MRPS26, EIF4A1, EIF4H, GSPT1, STIP1, GBE1, FERMT2, RAB14, ABCF2, FKBP3, TFRC, EEF1B2, YWHAQ, EGFR, KIF5B, ROCK2, DYNLL1, SKIC8, CCT3, RAB32, TBCE, AFG3L2, EHD2, RPS5, CSRP1, CS, PSPC1, RBBP7, PGD, GPS1, VDAC1, SEC24C, MYO1E, JMJD6, ACLY, DDOST, CLTA, MPG, RPS15, IPO5, PFDN6, LDHA, ARMC6, HSPA14, SMG8, SEC63, UBE2L3, DDB1, ERGIC1, ELP2, TIMM44, SQSTM1, TRAP1, GRHPR, ANXA7, ODAD4, SARS2, SERPINB1, DSP, RPS3, NSUN2, RCN1, TTC9C, GIPC1, EWSR1, RTN4, PRPF8, IDH3G, TBL2, ARHGDIA, GPI, HNRNPK, CLPTM1L, CAV1, RIC8A, NADK2, BLVRB, SEC23IP, RNH1, ATP5PD, BUB3, BIN1, UBE2O, EIF3G, ARHGEF1, TXNDC5, TPT1, OSBPL8, CCNB1, AIMP1, MYO1C, NAGK, TMPO, VPS33B, IMPDH2, ELP1, PIN1, RAB12, BAG2, PATL1, SMAD4, RPRD1A, PDXDC1, UAP1, CCT4, RCC2, HSPE1, RPL30, RCN2, EIF3K, CYB5R3, KPNA2, UPF1, SSR1, NDUFA9, EIF2B2, MALT1, ETF1, RBM12, SLC25A11, PON2, TNPO1, PDXK, MCM6, RPL7, RPL14, KIF13A, ACTR2, GNAI1, MTHFD1L, GDI2, GALNT2, MYH10, EMC2, TIGAR, PRKDC, LMNA, ATP2B1, ILF3, SDHB, BZW1, HDHD5, XPO1, NFS1, HSDL2, SUGT1, SNRNP70, DDX6, GLRX3, GRWD1, EIF2D, ATP6V0C, SLC25A5, KIF21A, PFN2, PAK2, USP9X, UQCRB, NCAPD2, PPAT, S100P, MSI2, CMPK1, GYS1, AHNAK, ATP5PB, ANXA3, CALU, CHCHD3, HMGCS1, EXOC2, SYAP1, PRKAR2A, MSN, DDX39B, RAB27B, PRKAR1A, MYG1, ANXA4, NAPRT, RPL28, SMC2, RPS20, MMUT, PRDX1, ACSL4, COPS2, ACOT7, RPL22, AP2A1, TST, CAPRIN1, RPN1, STAT5B, ISG15, LETM1, ATP5F1B, HUWE1, TNFSF9, CORO1C, NAP1L4, DSG2, LAMTOR1, YWHAH, DNAJA1, ACAT1, STX5, RPL6, TRIM25, EIF2AK2, UBE2N, CUL4A, ACSL3, RFC1, COPS8, XRN2, CTTN, ITGAM, SLC38A2, DIAPH1, PSMD5, CBX3, DNAJB4, FLAD1, ERP29, POLR2C, TRMT10C, PCMT1, CTNNA1, PRKACB, PAPSS2, HNRNPM, MDH2, IPO4, SLC7A5, EIF4G2, HNRNPA3, ARFGEF2, ALDH3A2, CSE1L, XPOT, VPS26A, DARS2, DNM2, SPTBN1, USP5, SRPRB, NUP62, POLRMT, PTPMT1, C1QBP, TXNRD1, UBA2, NAA15, ETFB, AKAP10, RPS15A, PIK3R4, SERBP1, SFN, PFKL, PTGES2, EPS8L2, MRPS27, OGA, CAPG, SUCLG2, EIF3M, PFDN4, LMAN1, MRPL4, SKP1, CDK5, DYNC1I2, PCK2, PDCD6, SRP72, RSL1D1, UBE3C, LMO7, RFC5, NDUFA5, RRM1, EIF2S1, SRP54, PSMD10, TECR, TNPO3, PFKP, NONO, FKBP10, FDPS, VARS1, HSPH1, PKM, RBM14, GFM1, SQOR, FSCN1, ZNF207, PYGL, NPM1, PYCR1, EEF1D, MYADM, RPA3, FIS1, RPS9, MYH9, HAUS6, PCNA, RPL27A, ASB6, ACSS2, RBM39, COPS5, BASP1, RPS21, EEF1A2, MYL6, KHSRP, USP39, ARPC4, KIFBP, SUPT6H, HADHA, ALDOC, PSMC3, TARDBP, SSBP1, CDK1, MSRA, SRPRA, AP3M1, NNT, PLK1, GCLM, CSTB, GRSF1, AIMP2, VPS4B, SNRPA1, EPRS1, RRAS, UCHL3, IKBKB, ATXN10, SLC25A6, PGRMC1, ACADVL, SHMT2, ADRM1, ATIC, PPIB, PDLIM5, CDC37, PPP2R2A, S100A10, LANCL2, CRLF3, ARL2, PPFIBP1, XPO7, HLA-G, PCBP2, DDX17, HACD2, SNRPE, MRPL1, NUFIP2, RPLP2, GTPBP1, PSME3, ATP2A2, CCT8, CNOT7, RAB5A, PDHB, SSR4, CDC42, NTPCR, RPN2, FARSB, SEC13, RPL4, TPM3, SMC4, CARHSP1, PSMD2, TARS1, FEN1, LIMCH1, RANBP1, TUFM, TAGLN2, HSBP1, LIMA1, IPO8, HSPA1A, PARP1, RPL12, DNAJC7, FXR2, SACM1L, UMPS, IMMT, ACAT2, CLNS1A, RARS1, CTPS1, EIF2B5, GCN1, AHCY, PRPSAP1, GNPNAT1, YARS2, HSP90B1, ALDOA, PEX5, SLC1A5, LARP1, UBA6, SF3B6, WDR4, RAB21, ANXA11, CSTF1, TSLIG3B, VAPA, HSPA8, ARFGAP1, TMOD3, FAM120A, TMEM165, TTN, MYO1B, FARSA, ELP3, NMD3, UBQLN2, ILK, CAPN2, ERH, SPR, RDH11, TMED2, FAF2, DEK, STOML2, CAPNS1, DCTN2, CARS1, SEC61A1, RNPEP, NAPA, EIF6, PAM16, ARFIP2, TWF1, CAB39, CSDE1, PSMD4, JUP, CNOT1, STAT1, ATP5F1C, ESYT1, TBCB, CAPZB, SCFD1, KRT18, HMOX2, HNRNPL, PGM1, RAB7A, ANP32E, DRG1, SCYL2, EIF4A3, EXOSC2, NARS1, XPO5, RTRAF, RPL15, TIPRL, GSK3A, SLK, RUVBL1, EIF2B4, FMNL1, GART, RPL31, RPS3A, ACAA2, LRPPRC, RPL37A, RAB8A, ZC3H15, RFC4, RPL8, NDRG1, SUPT16H, MGST1, PDCD6IP, DMD, FUBP3, CD44, LARS1, CAP1, ADSS2, MTRR, OXSR1, RAB5B, RANGAP1, PKP3, RPL13, SRRT, SFPQ, RPL27, ARHGAP1, HBS1L, MAP2K6, NRDC, ALDH5A1, AURKA, ASS1, CIAO2B, RPS7, RPL19, RHEB, CAVIN1, FASN, FLNA, PABPN1, OGT, GSTP1, AKR7A2, PKN2, HSPD1, CALCOCO2, RAB10, PGAM1, PLPBP, GMPS, RPL18A, KRT7, RPL7A, ARCN1, SCO1, TLN2, RAB3GAP1, DHRS7, CCT2, MAT2B, STAT3, ANLN, SDHA, EPPK1, TWF2, AIP, NSFL1C, HEBP1, MCM2, PDLIM7, SEC24A, ADAR, TOMM22, MEMO1, DDX1, AP3D1, GLO1, ERLIN2, AP2B1, DHX36, PRDX6, GALE, HSD17B10, PSMD6, NCBP1, LAP3, KIF23, EIF2B3, PCBP1, MAGEB2, UCK2, MCM3, SRPK1, ALPI, PRMT5, OTUB1, NXN, AKR1D1, PSMC2, ABCF1, NUDCD1, ATG3, TAGLN, PSMA5, TPI1, S100A6, PPP1CB, OSTF1, IGF2BP1, NMT1, RAB1A, RPS12, ACOT9, TSFM, FUBP1, EIF3A, TXNDC9, SERPINE2, UBQLN1, IMPDH1, HMGA1, DHX30, ALDH2, OGFR, ACO2, EIF3D, SYPL1, PRPS1, SNRNP200, MYOF, ABCE1, EZR, SEC23B, DYNC1LI1, BID, ACTBL2, UBP1, SH3GL2, HDLBP, AK3, WASHC5, YWHAE, ZYX, VDAC3, TUBB4B, EIF5B, USP14, ARL6IP5, ENO1, NUTF2, PLEC, SLC25A3, CLIC1, NDUFS1, FLNB, TSN, EIF2A, HTATIP2, ACAD9, CCT5, MT-CO2, HM13, RACK1, CCDC6, RPL35, STK38, STT3A, RPS24, CFL1, RPAP3, GORASP2, CANX, AP1B1, HADHB, BSG, NCAPG, XRCC6, STEAP4, MOV10, CDK4, ATXN2L, EIF5, RAB18, PRKCI, GINS3, YKT6, IFIT3, GNE, STK39, NAA50, LONP1, OLA1, GRPEL1, CDC42BPB, PREP, DAD1, PANK3, MAP2K2, PTS, FLNC, MTHFD2, CPT2, CYP51A1, DHX16, PPIL3, DNAJC9, HSPA9, MATR3, THOP1, DUT, RPL17, UBXN4, RPL38, WARS1, PRRC1, PC, CCDC47, GSTO1, SPECC1, IREB2, PYGB, LANCL1, SERPINH1, CC2D1A, ARL1, CLIC4, EIF3B, MLKL, UBE2M, DPM1, ECI2, SRP68, TMED10, BAG6, ARHGAP17, DST, PSMC5, SGTA, ACTN4, WDR1, ATP7A, FBXO2, SF3B1, PGM3, PDLIM1, KTN1, NFKB2, TTLL12, TCEA1, SORD, NCKIPSD, RPL3, DSTN, PFKM, EMD, BTF3, FMR1, MPST, LPP, SLC3A2, DRG2, SLC2A1, RFC2, ABCD3, ANP32B, CDK2, TMEM43, SEC22B, GFPT1, ETFA, PFN1, CAPZA1, HSP90AA1, PLAA, IKBIP, PTRH2, RAD23A, ARF4, MAT2A, XRN1, SLC25A12, PLIN3, FH, TYMS, RTCB, AASDHPPT, PDIA6, GNAI2, ARFIP1, TBK1, NQO1, COPE, TAX1BP3, DHRS4, RPL36, CYRIB, IARS2, VDAC2, PSMD14, CMBL, SNRPD2, CLTC, EIF2S2, MAD2L1, SRSF1, PSMD1, MTOR, PRMT1, YAP1, AK1, HK2, YWHAB, PRIM2, RPS23, DNAJA2, RHOA, COPA, ACTR3, SSRP1, ADK, USP10, KYNU, HNRNPUL1, YARS1, IER3IP1, PIR, TBCD, COPS4, TMX1, S100A11, PSMD11, SF3B3, TRIM28, IPO9, MCM5, CFL2, NAP1L1, SNRPF, RPL11, RAB34, OSBP, DDX47, CTNND1, RPL10, TGM2, RAD23B, SUB1, HNRNPH3, DTYMK, TMEM33, RPL18, STRAP, HNRNPU, RPA1, GLS, VPS35, ALDH1B1, GSR, SRI, LRBA, PABPC4, RAB23, PPA1, COPG2, PSMD7, HNRNPF, ACACA, MPI, ACTB, SKIC2, STK3, RPS16, FASTKD4, PELO, PMPCB, HTATSF1, STK26, MYH14, NOSIP, HSP90AB1, PDHA1, TRIP6, SEC24B, PABPC1, HSPA4, FLII, COQ9, GOLPH3, EMC1, SRSF7, GSDME, ESD, PALLD, SNX6, CKB, EIF3I, TOMM34, CACYBP, ACTL6A, PLS3, PXN, SRP14, ECHS1, COX7A2, AIFM1, CAD, LDHB, HDAC1, PPIH, ATP5MG, AP1M1, KPNB1, EXOSC3, ATL3, SH2D4A, COX5A, EEF2, GSTM3, TXN, PPIA, RPL13A, RPS10, PICALM, VIM, IDE, PHKB, BRI3BP, USP47, PRDX3, ITPA, MBOAT7, UNC45A, ATP6V1A, UCHL5, PMVK, PSMD12, ARF6, CLPTM1, RPS13, KARS1, ENOPH1, ACTR1A, G6PD, DOCK7, PFDN5, RPL21, RPS2, TUBGCP3, IGF2BP3, KHDRBS1, SNX4, RPLP1, PPP2R1A, THRAP3, TXNL1, TUBB4A, HADH, DYNC1LI2, IPO7, DYNC1H1, SFXN1, P4HB, DNM1L, RCC1, ARHGEF16, ELOC, NIFK, KLC1, DNAJB11, ARL3, HNRNPD, MAP2K4, KNDC1, PTPN1, SURF4, DNAJC2, FKBP4, MAPK14, VAV2, NUP155

Column: pone.0141527.s003.xlsx-Table_N-Unnamed_2
Caption: and 1487 human proteins consistently identified in all samples (Table 1 and A in **S1 File**)  Tables A—N.(XLSX)  Click here for additional data file
Genes (43): RPL4, EEF1B2, RPS3, TFRC, RPL14, RPS27, EEF1D, RPS6, MCM4, RPS2, RPL7, MCM5, RPL11, ACTG1, EEF2, RPL21, MCM6, PKM, CLTC, RPL9, RPL23, EIF4A1, FLNA, RPLP1, RPS14, ENO1, ACTB, GAPDH, MCM7, RPLP2, EIF4H, RPS15A, RPL3, VIM, RPL38, TUFM, RPL37A, RPL18, RPL10A, RPS13, RPS8, MCM3, MCM2
